Paper: PMC4179868
Gene lists read by software from the paper's tables and supplementary files (Rummagene). Names were converted to human gene symbols, whatever the organism studied; row order is not kept.

Column: v1.xml-Table_1-Protein
Genes (33): FASN, DCN, PM20D1, BCKDHB, GSTK1, PRPS1, AFP, NDUFS6, MT-ND3, GCLM, GPX1, DHTKD1, COX6C, ABCB8, ARG1, ACADS, COXFA4, ABCE1, HMGCS1, ACSS2, AKR7A2, TYMP, MRI1, ACSF2, CMAS, MYBBP1A, TKFC, SRSF7, EPAS1, COPB1, NNT, RPL18A, PUM2
